Gene lists read by software from the paper's tables and supplementary files (Rummagene). Names were converted to human gene symbols, whatever the organism studied; row order is not kept.

Genes (18): HLA-DRA, HLA-DPA1, HLA-B, HLA-DMA, HLA-DQB1, HLA-DPB1, HLA-F, HLA-DRB5, TAP2, HLA-A, CD74, PSMB9, HLA-DRB1, HLA-C, PSMB8, HLA-DQA1, HLA-DMB, HLA-DRB4
Column: v1.xml-TABLE_1-Gene

Genes (7): HLA-E, HLA-DOA, CD74, HLA-DRB1, HLA-G, HLA-A, HLA-F
Column: v1.xml-TABLE_2-Gene

Genes (19): HLA-C, HLA-DQA1, TAP1, B2M, HLA-DPB1, HLA-DRA, HLA-G, HLA-B, HLA-DMA, HLA-DQB1, PSMB9, HLA-DRB5, HLA-DMB, CD74, HLA-DRB1, HLA-F, HLA-DPA1, HLA-E, HLA-DRB4
Column: v1.xml-TABLE_3-Gene

Paper: PMC2796267
